Paper: PMC4374372
Source: Rummagene, which extracts columns of genes from supplementary tables. Genes are given as human symbols even where the study used another organism, and not in the table's order.

Column: 12885_2015_1122_MOESM1_ESM.docx-0-Complex_I_subunit_genea
Genes (7): MT-ATP6, MT-CYB, MT-ND1, MT-ND2, MT-ND4, MT-ND4L, MT-ND5
